Paper: PMC7052388
Gene lists read by software from the paper's tables and supplementary files (Rummagene). Names were converted to human gene symbols, whatever the organism studied; row order is not kept.

Column: fimmu-11-00331.nxml--Name_of_Gene
Caption: II (TaKaRa Biotechnology, Shiga, Japan). The primers used in this study are shown in **Table 1**  List of primers used in qRT-PCRH60Raet-1Ulbp1ActinMICAMICBULBP1ULBP2ULBP3ULBP4ULBP5ULBP6GAPDH
Genes (9): GAPDH MICA MICB RAET1E RAET1G RAET1L ULBP1 ULBP2 ULBP3
